Paper: PMC10878791
Gene lists read by software from the paper's tables and supplementary files (Rummagene). Names were converted to human gene symbols, whatever the organism studied; row order is not kept.

Column: mmc1.xlsx-Gene_Run_1-RNA_Sequencing_Data
Genes (6): BHLHE40, FRMD6, JAG1, RHOB, SFRP1, TGFB2

Column: mmc1.xlsx-Gene_Run_2-RNA_Sequencing_Data
Genes (7): ACTA2, AMIGO2, ATOH8, BMP4, DDR1, DKK1, INSR

Column: mmc1.xlsx-Gene_Run_3-RNA_Sequencing_Data
Genes (5): HTRA1, KRT81, MMP9, MYOCD, NGFR
